Paper: PMC12772132
Gene lists read by software from the paper's tables and supplementary files (Rummagene). Names were converted to human gene symbols, whatever the organism studied; row order is not kept.

Column: pr5c00773.nxml-2-Gene_symbol
Genes (7): APOA2, CDH1, COL6A1, DLD, LMAN2, PHB1, PSAP

Column: pr5c00773_si_001.pdf-12-Gene
Genes (5): APOA1, APOE, HP, ORM1, SERPINA3

Column: pr5c00773_si_004.xlsx-QUAL_Interaction_pairs_STRING-Protein_1
Genes (62): A1BG, A2M, AFM, AGT, AHSG, AMBP, APCS, APOA1, APOA4, APOB, APOE, APOH, AZGP1, C3, C4BPA, C5, C8A, C9, CA1, CP, CSTB, FASN, FGG, FN1, GAPDH, HBA2, HBB, HP, HPX, HRG, HSPA5, HSPB1, ITIH2, KNG1, LBP, LGALS3BP, LRG1, LUM, LYZ, ORM1, ORM2, PARK7, PEBP1, PIP, PLG, PON1, PRDX1, PRDX2, PTGDS, S100A6, S100A8, SERPINA1, SERPINC1, SERPIND1, SERPINF1, SERPINF2, TF, TIMP1, TLN1, TPI1, TTR, VTN

Column: pr5c00773_si_004.xlsx-QUAL_Interaction_pairs_STRING-Protein_2
Genes (56): A2M, AFM, AGT, AHSG, AMBP, ANXA1, APCS, APOA1, APOA4, APOB, APOE, AZGP1, C3, C4B, C4BPA, C8A, C9, CD5L, CP, CST3, FGA, FGG, FN1, GAPDH, HBA2, HBB, HBD, HP, HPX, HRG, HSPA5, ITIH2, KNG1, LYZ, ORM1, ORM2, PARK7, PLG, PON1, PPIA, PRDX1, PRDX2, PRDX6, PTGDS, S100A8, S100A9, SERPINA1, SERPINA3, SERPINC1, SERPIND1, SERPINF1, SERPINF2, TF, TLN1, TTR, VTN

Column: pr5c00773_si_004.xlsx-QUAL_proteins_7_vote_counting-Gene_name
Genes (85): A1BG, ACTA1, AKR1C1, ANPEP, ANXA6, APOA1, APOA2, APOA4, APOC4, ARPC2, ASAH1, ATP6V1A, ATP6V1E1, ATRN, AZGP1, C1QC, C1R, CD44, CDH1, CLIC1, CP, CPPED1, CRKL, CRP, CRTAC1, CRYZ, CSTB, CTSD, DCN, DCXR, DLD, DNAJA1, DSP, ECHS1, F12, F13B, FAH, FGG, FUCA1, GLB1, GLO1, GOT1, GPX3, HADH, HDHD2, HP, HPR, KNG1, KRT9, LAP3, LCN1, LMNB1, LRG1, LUM, MANBA, MMP2, NDUFS3, NHLRC2, ORM1, ORM2, OSBP, OTUB1, PARK7, PEBP1, PODXL, PPP6C, PROZ, PRSS8, PRTN3, PYGL, RBP4, RPL12, RTCB, S100A4, S100A8, SAA1, SERPINA5, SERPINB1, SPRYD4, SPTAN1, THBS1, TLN1, TUFM, VDAC2, VDAC3

Column: pr5c00773_si_004.xlsx-QUANT_omics_metaanalysis-Gene_name
Genes (2108): A1BG, A2M, A2ML1, ABCB1, ABCB11, ABCC2, ABCC4, ABHD11, ABHD14B, ABI1, ABI3BP, ABLIM1, ABRACL, ACAA2, ACAD8, ACADL, ACADM, ACADS, ACADSB, ACAT1, ACAT2, ACBD3, ACE, ACE2, ACHE, ACLY, ACO1, ACO2, ACOT2, ACOT9, ACP3, ACSL1, ACSS2, ACTA1, ACTB, ACTBL2, ACTC1, ACTG1, ACTG2, ACTN1, ACTN2, ACTN4, ACTR1A, ACTR1B, ACTR2, ACY1, ACY3, ADAM10, ADAMTS1, ADAMTS13, ADGRF5, ADGRL1, ADH1C, ADH7, ADHFE1, ADIPOQ, ADK, ADSS1, AFM, AGA, AGL, AGR2, AGT, AHCYL1, AHNAK, AHSA1, AHSG, AIFM1, AIMP1, AIMP2, AK1, AK3, AK4, AKAP3, AKAP4, AKR1A1, AKR1B1, AKR1B10, AKR1C1, AKR1C2, AKR1C3, AKR1D1, AKR7A2, AKR7A3, AKT1, ALAD, ALB, ALCAM, ALDH16A1, ALDH1A1, ALDH1A3, ALDH1L1, ALDH3A1, ALDH3A2, ALDH5A1, ALDH7A1, ALDH9A1, ALDOA, ALDOB, ALDOC, AMBP, AMPD3, AMY2A, AMY2B, ANG, ANGPTL1, ANGPTL2, ANGPTL6, ANGPTL7, ANK1, ANKFY1, ANKRD28, ANP32A, ANPEP, ANXA1, ANXA2, ANXA3, ANXA4, ANXA5, ANXA6, ANXA7, ANXA8L1, ANXA9, AOC1, AOX1, AP1B1, AP1M1, AP1M2, AP2A1, AP2A2, AP2B1, APCS, APEH, APEX1, APLP2, APMAP, APOA1, APOA2, APOA4, APOB, APOBEC3A, APOC1, APOC2, APOC3, APOC4, APOD, APOE, APOF, APOH, APOL1, APOM, APP, APRT, AQP1, AQP2, ARF1, ARF3, ARF4, ARF5, ARF6, ARFIP1, ARG1, ARHGAP1, ARHGDIA, ARHGDIB, ARHGEF1, ARHGEF6, ARL1, ARL3, ARL6IP5, ARPC1B, ARPC2, ARPC3, ARPC4, ARPC5, ARPC5L, ARPIN, ARRB1, ARSB, ASAH1, ASL, ASPG, ASPH, ASPSCR1, ASS1, ATF6B, ATG3, ATG7, ATIC, ATL3, ATM, ATP1A1, ATP1A3, ATP1B1, ATP2A2, ATP2A3, ATP5F1C, ATP6AP1, ATP6AP2, ATP6V0C, ATP6V0D1, ATP6V1A, ATP6V1B1, ATP6V1B2, ATP6V1C1, ATP6V1D, ATP6V1E1, ATP6V1F, ATP6V1G1, ATP6V1H, ATRN, AXL, AZGP1, AZU1, B2M, B3GNT2, B3GNT3, B4GALT1, B4GAT1, BAG6, BAIAP2, BANF1, BASP1, BAX, BBOX1, BCAM, BCAP31, BCHE, BDH1, BDH2, BHMT, BHMT2, BKGD, BLMH, BLVRA, BLVRB, BMP3, BPGM, BPI, BPIFB2, BPNT1, BRK1, BROX, BSG, BTD, BTN2A1, BZW1, C16orf89, C1QA, C1QB, C1QBP, C1QC, C1R, C1RL, C1S, C1orf116, C2, C3, C4A, C4B, C4BPA, C4BPB, C5, C5AR1, C6, C7, C8A, C8B, C8G, C9, CA1, CA12, CA13, CA14, CA2, CA3, CAB39, CACYBP, CAD, CADM1, CADM2, CADM3, CADM4, CALB1, CALD1, CALML3, CALML5, CALR, CALU, CAMP, CAND1, CANT1, CANX, CAP1, CAPG, CAPN1, CAPN2, CAPN7, CAPNS1, CAPNS2, CAPS, CAPZA1, CAPZA2, CAPZB, CARHSP1, CASP14, CAT, CBR1, CBR3, CBR4, CC2D1A, CCDC126, CCDC80, CCN3, CCS, CCT2, CCT3, CCT4, CCT5, CCT6A, CCT7, CCT8, CD109, CD14, CD163, CD177, CD248, CD276, CD2AP, CD38, CD44, CD46, CD47, CD55, CD59, CD5L, CD63, CD81, CD84, CD9, CD99L2, CDA, CDC37, CDC42, CDH1, CDH11, CDH13, CDH15, CDH16, CDH19, CDH2, CDH3, CDH5, CDH6, CDHR2, CDK5, CEACAM6, CEACAM8, CEL, CELSR2, CENPF, CEP152, CEP290, CETP, CFAP44, CFB, CFD, CFH, CFHR1, CFHR2, CFHR3, CFHR5, CFI, CFL1, CFL2, CFP, CHCHD3, CHGA, CHI3L1, CHI3L2, CHID1, CHMP1A, CHMP1B, CHMP2A, CHMP2B, CHMP4B, CHMP5, CHMP6, CHST14, CHST7, CHSY3, CIAO1, CIAPIN1, CIB1, CILP, CIMIP4, CISD1, CKAP4, CKAP5, CKB, CLEC11A, CLEC14A, CLEC3B, CLIC1, CLIC3, CLIC4, CLIC6, CLINT1, CLIP1, CLN5, CLSTN1, CLTA, CLTB, CLTC, CLTCL1, CLTRN, CLU, CMBL, CMC1, CMPK1, CNDP1, CNDP2, CNN2, CNN3, CNOT1, CNOT12, CNP, CNTFR, CNTN1, COA3, COASY, COCH, COL12A1, COL14A1, COL18A1, COL1A1, COL4A2, COL5A1, COL6A1, COL6A2, COL6A3, COL9A3, COLEC11, COLEC12, COMP, COMT, COPA, COPB2, COPG1, COPG2, COPS2, COPS3, COPS4, COPZ1, COQ8A, CORO1A, CORO1B, CORO1C, CORO7, COTL1, COX4I1, COX5A, COX5B, COX6C, COX7A2, COX7C, COXFA4, COXFA4L3, CP, CPAMD8, CPB2, CPE, CPM, CPN1, CPN2, CPNE3, CPPED1, CPQ, CPS1, CPT1B, CPT2, CPVL, CPXM2, CPZ, CRABP1, CRABP2, CRAT, CRB2, CRIM1, CRIP2, CRISP3, CRISPLD2, CRK, CRKL, CRNN, CRP, CRTAC1, CRYAB, CRYL1, CRYM, CRYZ, CS, CSPG4, CSRP1, CST1, CST2, CST3, CST4, CST6, CSTA, CSTB, CTBS, CTH, CTNNA1, CTSA, CTSB, CTSC, CTSD, CTSF, CTSG, CTSH, CTSL, CTSO, CTSS, CTSZ, CTTN, CUBN, CUL2, CUL3, CUTA, CXCL12, CYB5B, CYB5R1, CYBB, CYC1, CYCS, CYFIP1, CYTL1, DAB2, DAG1, DARS2, DBH, DBI, DBNL, DCD, DCN, DCPH1, DCPS, DCTN1, DCTN2, DCTN3, DCTPP1, DCXR, DDAH1, DDAH2, DDB1, DDI2, DDT, DDX1, DDX39B, DDX3X, DEFA3, DEFB1, DERA, DHRS4, DHX9, DIAPH1, DKK4, DLAT, DLD, DLST, DMBT1, DMKN, DNAJA1, DNAJA2, DNAJB11, DNAJC13, DNAJC3, DNAJC5, DNASE1, DNASE2, DNER, DNM1L, DNM2, DNPEP, DNPH1, DOCK10, DOCK2, DPCD, DPP3, DPP4, DPT, DPYD, DPYSL2, DPYSL3, DSC1, DSC2, DSG1, DSG2, DSP, DSTN, DUSP23, DUSP3, DYNC1H1, DYNC1LI2, DYNLL2, DYSF, EBP, ECH1, ECHDC1, ECHS1, ECI1, ECI2, ECM1, EDIL3, EEA1, EEF1A1, EEF1A2, EEF1E1, EFEMP1, EFEMP2, EFHD2, EFNA1, EFNB1, EFTUD2, EGF, EHD1, EHD3, EHD4, EIF1AX, EIF2AK2, EIF2S1, EIF2S2, EIF2S3, EIF3A, EIF3B, EIF3D, EIF3E, EIF3F, EIF3I, EIF3J, EIF3M, EIF4A1, EIF4A2, EIF4A3, EIF4E, EIF5, EIF5A, EIF6, ELANE, ELAVL1, ELFN1, EMC1, EMD, EMILIN1, EML2, EML4, EML6, ENDOD1, ENG, ENO1, ENO2, ENO3, ENOPH1, ENPP2, ENPP4, EPDR1, EPHA2, EPHB3, EPHB6, EPHX1, EPHX2, EPPK1, EPS8, EPS8L1, EPS8L2, EPX, ERAP1, ERICH5, ERLIN2, ERMP1, ERP29, ERP44, ESAM, ESD, ETF1, ETFA, ETFB, ETFDH, EVPL, EXOC3L4, EXTL2, EZR, F10, F11, F11R, F12, F13A1, F13B, F2, F5, F9, FABP1, FABP4, FABP5, FAH, FAM162A, FAM174A, FAM3B, FAM3C, FAM3D, FARSA, FARSB, FASN, FAT4, FBLL1, FBLN1, FBLN5, FBLN7, FBN1, FBP1, FBP2, FBXO2, FCER1G, FCER2, FCGBP, FCGR2A, FCGR3A, FCN1, FCN2, FCN3, FDPS, FDX1, FERMT3, FETUB, FGA, FGB, FGG, FGL1, FGL2, FH, FIS1, FKBP1A, FKBP2, FKBP3, FKBP4, FKBP5, FLG2, FLII, FLNA, FLNB, FLNC, FLOT1, FLOT2, FMOD, FN1, FN3K, FN3KRP, FNTA, FOLH1, FOLR1, FSCN1, FSTL1, FTH1, FTL, FUCA1, FUCA2, FUNDC2, FZD8, G6PD, GAA, GAL3ST3, GALE, GALK1, GALM, GALNS, GALNT10, GALNT2, GALNT3, GALNT7, GANAB, GAPDH, GAPVD1, GART, GAS1, GAS6, GBA1, GBE1, GBP1, GC, GCA, GCLC, GCN1, GDF15, GDI1, GDI2, GFPT1, GGACT, GGCT, GGH, GGPS1, GGT1, GIPC1, GLA, GLB1, GLG1, GLO1, GLOD4, GLRX, GLRX3, GLS, GLTP, GLUD1, GLUL, GM2A, GMDS, GMFG, GMPPA, GMPPB, GMPR2, GNA13, GNAI1, GNAI2, GNAI3, GNAQ, GNB1, GNG12, GNG5, GNPDA1, GNPTAB, GNS, GOLIM4, GOLM1, GOT1, GOT2, GP1BA, GP5, GP6, GP9, GPC1, GPC4, GPD1, GPD1L, GPD2, GPHN, GPI, GPLD1, GPR180, GPRC5C, GPX1, GPX3, GPX4, GRB2, GRHPR, GRN, GSDMA, GSDMD, GSN, GSR, GSS, GSTA1, GSTA2, GSTK1, GSTM3, GSTO1, GSTP1, GSTT1, GUCA2A, GUCA2B, GUSB, GYG1, H1-2, H1-4, H2BC13, H2BC14, HAAO, HABP2, HADH, HADHA, HADHB, HAL, HBA2, HBB, HBD, HBG1, HBG2, HDDC2, HDGF, HDHD2, HDLBP, HEBP1, HEBP2, HEG1, HERC1, HEXA, HEXB, HGFAC, HIBADH, HINT1, HINT2, HINT3, HK3, HLA-DRA, HMCN1, HMCN2, HMGB2, HMGCL, HMOX1, HNRNPA0, HNRNPA1, HNRNPA2B1, HNRNPA3, HNRNPC, HNRNPD, HNRNPF, HNRNPH1, HNRNPH2, HNRNPK, HNRNPL, HNRNPM, HNRNPR, HNRNPU, HNRNPUL2, HP, HPR, HPX, HRG, HRNR, HS1BP3, HS6ST1, HSD17B10, HSD17B12, HSD17B8, HSDL2, HSP90AA1, HSP90AB1, HSP90B1, HSPA13, HSPA1B, HSPA2, HSPA6, HSPA8, HSPB1, HSPB6, HSPD1, HSPE1, HSPE1-MOB4, HSPG2, HTRA1, HUWE1, HYOU1, IARS2, ICAM1, ICAM2, ICOSLG, IDE, IDH1, IDH2, IDH3A, IDH3B, IFI16, IFI30, IFIT1, IFIT3, IFNAR2, IGBP1, IGF1, IGF2, IGFALS, IGFBP3, IGFBP4, IGFBP5, IGFBP6, IGFBP7, IGL, IGLL1, IGLL5, IGSF8, IL18, IL1RAP, IL1RN, IL6R, IL6ST, ILK, IMMT, IMPA1, IMPDH2, INF2, INHBC, IPO5, IPO7, IQGAP1, IQGAP2, ISLR, ISOC1, ISOC2, IST1, ITFG1, ITGA1, ITGA2, ITGA6, ITGAM, ITGAV, ITGB1, ITGB3, ITGBL1, ITIH1, ITIH2, ITIH3, ITIH4, ITLN1, ITM2B, IVL, JAM3, JCHAIN, JMJD7, JUP, KERA, KHK, KIAA0319L, KIF5B, KIF5C, KLK1, KLK11, KLK13, KLK6, KLK7, KLKB1, KNG1, KPNB1, KPRP, KRT1, KRT10, KRT13, KRT14, KRT16, KRT18, KRT19, KRT2, KRT24, KRT3, KRT31, KRT5, KRT6A, KRT6B, KRT76, KRT77, KRT78, KRT8, KRT80, KRT84, KRT9, KTN1, L1CAM, LACRT, LAMA2, LAMA4, LAMA5, LAMB1, LAMB2, LAMC1, LAMC2, LAMP1, LAMP2, LAMTOR1, LAMTOR3, LANCL1, LAP3, LASP1, LBP, LCAT, LCN1, LCN2, LCP1, LDHA, LDHB, LDHC, LETM1, LFNG, LGALS1, LGALS3, LGALS3BP, LGALS9, LGALSL, LGMN, LHPP, LILRA5, LIMS1, LMAN1, LMAN2, LMNA, LMNB1, LMNB2, LOC102724023, LONP1, LOXL1, LPA, LPCAT2, LPO, LRG1, LRP1, LRP2, LRPPRC, LRRC47, LRRC59, LRRFIP1, LSAMP, LSP1, LSR, LTA4H, LTBP1, LTBP2, LTBP4, LTF, LUM, LXN, LY6D, LY6H, LYPD2, LYPD3, LYPLA1, LYPLA2, LYPLAL1, LYVE1, LYZ, LZIC, LZTFL1, MAN1A1, MAN1C1, MAN2A1, MAN2A2, MAN2B1, MANBA, MANF, MAOB, MAP2K1, MAP2K2, MAPK1, MAPK13, MAPK14, MAPK3, MAPRE1, MARCKS, MASP1, MASP2, MAT2A, MATN2, MATR3, MB, MBL2, MCAM, MCFD2, MCM2, MCTS1, MDH1, MDH2, MDK, MDN1, ME2, MEGF10, MEGF8, METAP2, METRNL, MFAP2, MFAP4, MFGE8, MFN2, MGAT1, MGAT5, MGP, MIEN1, MIF, MINPP1, MLEC, MMP2, MMP7, MMP8, MMP9, MMRN1, MMRN2, MNDA, MOCS2, MPC1, MPC2, MPI, MPO, MPST, MRC2, MRI1, MSLN, MSMB, MSN, MSRA, MST1, MT-CO2, MT-CYB, MT1X, MTAP, MTCH2, MTDH, MTHFD1, MTPN, MUC1, MUC16, MUC4, MUC5AC, MUC5B, MUC7, MUCL1, MVP, MX1, MXRA5, MXRA7, MXRA8, MYCBP, MYDGF, MYH10, MYH13, MYH14, MYH2, MYH9, MYL1, MYL12A, MYL3, MYL6, MYL9, MYLK, MYO1B, MYO1C, MYO1D, MYO5B, MYO6, MYOC, MYOF, MZB1, NAE1, NAGA, NAGK, NAGLU, NAMPT, NANS, NAPA, NAPG, NAPRT, NAPSA, NAXE, NBL1, NCAM1, NCCRP1, NCF1, NDRG1, NDRG2, NDUFA10, NDUFA13, NDUFA2, NDUFA5, NDUFA6, NDUFA8, NDUFB3, NDUFB4, NDUFB6, NDUFB8, NDUFB9, NDUFS3, NDUFS6, NDUFS8, NDUFV1, NECTIN1, NECTIN2, NECTIN3, NECTIN4, NEDD8, NEFH, NEGR1, NENF, NEO1, NEU1, NFKB1, NGFR, NHLRC2, NHLRC3, NIBAN2, NID1, NID2, NIF3L1, NIPSNAP3A, NIT1, NIT2, NME1, NME1-NME2, NME2, NNT, NOL3, NPC2, NPEPPS, NPLOC4, NPM1, NPNT, NQO1, NRBP1, NRP1, NSDHL, NSF, NSFL1C, NT5C, NTM, NUCB1, NUCB2, NUCLEOLIN, NUDC, NUDT5, NUP210, NUP98, NUTF2, OAF, OAT, OCIAD2, OGDH, OGDHL, OGN, OLA1, OLFM1, OLFM4, OLFML3, OPCML, OPLAH, OPRPN, OPTC, ORM1, ORM2, OS9, OSBP, OSTF1, OTUB1, OXCT1, OXSR1, PA2G4, PACSIN2, PACSIN3, PADI2, PAFAH1B1, PAFAH1B2, PAFAH1B3, PAICS, PAK2, PAM, PAPPA2, PARK7, PARP4, PARVB, PBDC1, PC, PCBD1, PCBP1, PCBP2, PCDHGC3, PCK2, PCMT1, PCNP, PCOLCE, PCSK1N, PCSK9, PCYOX1, PDAP1, PDCD10, PDCD1LG2, PDCD6, PDCD6IP, PDGFA, PDGFRB, PDHA1, PDHA2, PDHB, PDHX, PDIA3, PDIA4, PDIA6, PDLIM1, PDLIM2, PDLIM4, PDLIM5, PDXK, PDXP, PEA15, PEBP1, PEBP4, PECAM1, PEF1, PEPD, PF4, PFDN2, PFKL, PFKM, PFKP, PFN1, PGAM1, PGAM2, PGAM5, PGD, PGK1, PGK2, PGLS, PGLYRP1, PGLYRP2, PGM1, PGM2, PGM2L1, PGP, PGRMC1, PGRMC2, PHB1, PHB2, PHGDH, PHKB, PHYHD1, PI16, PI3, PICALM, PIGR, PIK3IP1, PIN1, PIP, PIP4K2C, PITHD1, PITPNA, PITPNB, PKM, PKP1, PLA2G15, PLA2G2A, PLAA, PLBD1, PLBD2, PLCH1, PLD3, PLEC, PLEK, PLEKHF2, PLG, PLIN3, PLOD1, PLOD3, PLS1, PLS3, PLSCR1, PLTP, PLXDC1, PLXDC2, PLXNB2, PMPCA, PMVK, PNPT1, PODXL, POFUT1, PON1, POTEJ, PPA1, PPA2, PPBP, PPCS, PPIA, PPIB, PPIC, PPIL1, PPL, PPM1A, PPM1H, PPM1L, PPME1, PPP1CA, PPP1CB, PPP1R7, PPP2CA, PPP2CB, PPP2R1A, PPP2R2A, PPP2R5A, PPP6C, PPT1, PRDX1, PRDX2, PRDX3, PRDX4, PRDX5, PRDX6, PRELP, PREP, PRG4, PRKAA1, PRKACA, PRKAG1, PRKAR1A, PRKAR2A, PRKCD, PRKCSH, PRKDC, PRMT5, PROC, PROM1, PROM2, PROS1, PROZ, PRPF8, PRPSAP1, PRR4, PRRC1, PRSS22, PRSS3, PRSS8, PRTN3, PSAP, PSAT1, PSMA1, PSMA2, PSMA3, PSMA4, PSMA5, PSMA6, PSMA7, PSMB1, PSMB10, PSMB2, PSMB3, PSMB4, PSMB6, PSMB7, PSMB8, PSMB9, PSMC1, PSMC2, PSMC3, PSMC4, PSMC5, PSMD1, PSMD10, PSMD11, PSMD12, PSMD14, PSMD2, PSMD3, PSMD4, PSMD5, PSMD6, PSMD7, PSMD8, PSMD9, PSME1, PSME2, PSMF1, PSTPIP2, PTBP1, PTER, PTGDS, PTGES3, PTGR1, PTGR2, PTK6, PTMA, PTN, PTPN11, PTPN6, PTPRC, PTPRF, PTPRG, PTPRJ, PTPRN, PTPRS, PTRHD1, PTTG1IP, PTX3, PURA, PVR, PYCARD, PYGB, PYGL, PZP, QPCT, QPRT, QSOX1, RAB10, RAB11B, RAB13, RAB14, RAB18, RAB1A, RAB1B, RAB25, RAB27B, RAB2A, RAB3B, RAB3C, RAB3D, RAB5A, RAB5B, RAB5C, RAB6B, RAB7A, RAB8A, RAC1, RAD23B, RALA, RAN, RANBP1, RANBP2, RAP1B, RAP1GDS1, RARRES1, RARRES2, RASSF2, RBBP9, RBMX, RBP1, RBP4, RCN1, RDH11, REEP6, REG1A, RELA, RELN, RELT, RETN, RHOA, RHOB, RHOC, RHOG, RIPK1, RNASE1, RNASE2, RNASE3, RNASE4, RNASE6, RNASET2, RNF13, RNF213, RNH1, RNPEP, ROBO4, ROCK1, RPA1, RPIA, RPL10, RPL10A, RPL11, RPL12, RPL13, RPL15, RPL23, RPL27, RPL3, RPL32, RPL34, RPL35, RPL35A, RPL4, RPL5, RPL6, RPL7, RPL7A, RPL8, RPLP0, RPLP1, RPLP2, RPN1, RPN2, RPS10, RPS11, RPS12, RPS13, RPS14, RPS15A, RPS16, RPS18, RPS19, RPS2, RPS20, RPS23, RPS25, RPS26, RPS28, RPS29, RPS3, RPS3A, RPS4Y2, RPS6, RPS6KA1, RPS6KA3, RPS7, RPS8, RPS9, RPSA, RRBP1, RS1, RSU1, RTCB, RTKN, RTN4, RTN4RL2, RUVBL1, RUVBL2, RYR2, S100A10, S100A11, S100A12, S100A13, S100A14, S100A16, S100A4, S100A6, S100A7, S100A8, S100A9, S100P, SAA1, SAA2-SAA4, SAA4, SAMHD1, SAMM50, SAR1A, SBDS, SBSN, SCCPDH, SCEL, SCG2, SCGB1A1, SCGB1D1, SCGB2A1, SCIN, SCRG1, SCRN1, SCRN2, SDC4, SDCBP, SDCBP2, SDF2L1, SDF4, SDHA, SDHB, SDHC, SEC22B, SEC61A1, SEC61B, SELENBP1, SELENOF, SELL, SEMA3C, SEMA4B, SEMA5A, SEMA7A, SEMG1, SEMG2, SERBP1, SERINC1, SERPINA1, SERPINA10, SERPINA3, SERPINA4, SERPINA5, SERPINA6, SERPINA7, SERPINB1, SERPINB12, SERPINB3, SERPINB5, SERPINB6, SERPINB9, SERPINC1, SERPIND1, SERPINF2, SERPING1, SERPINI1, SET, SEZ6L, SEZ6L2, SF3B1, SFN, SFRP1, SFRP4, SFXN1, SGPL1, SGSH, SH3BGRL, SH3BGRL3, SH3GL1, SH3GLB2, SH3KBP1, SHBG, SHISA5, SHMT1, SIAE, SIGLEC1, SIGMAR1, SIL1, SIRPA, SIRPB1, SIX5, SKP1, SLAMF1, SLC12A1, SLC12A3, SLC16A3, SLC22A11, SLC25A11, SLC25A12, SLC25A20, SLC25A3, SLC25A4, SLC25A5, SLC35A4, SLC38A10, SLC3A2, SLC4A1, SLC5A12, SLIT2, SLIT3, SLK, SLPI, SLURP2, SMC3, SMO, SMPDL3A, SMR3B, SMS, SNAP29, SNCG, SND1, SNED1, SNF8, SNRNP200, SNRPD3, SNRPE, SNRPF, SNX18, SNX27, SNX3, SNX6, SOD1, SOD2, SOD3, SORD, SORL1, SORT1, SPARC, SPARCL1, SPCS2, SPCS3, SPINK1, SPINK5, SPINT1, SPON1, SPON2, SPP1, SPP2, SPR, SPRR1A, SPRR3, SPRYD4, SPTA1, SPTAN1, SPTB, SPTBN1, SPTBN2, SRGN, SRI, SRM, SRP68, SRP9, SRPRB, SRPX2, SRSF3, SSB, SSH3, SSR1, SSR4, ST13, ST6GAL1, STAM2, STAT1, STAT3, STAT5B, STEAP4, STIM1, STIP1, STK38, STK4, STOM, STOML2, STRAP, STRN, STT3B, STX12, STX4, STX7, STXBP2, STXBP3, SUCLG2, SULF2, SULT1B1, SUMF2, SUMO2, SUMO3, SUPT16H, SUSD2, SWAP70, SYK, SYNE1, SYT7, SYTL4, TAC3, TACSTD2, TAGLN2, TARDBP, TAX1BP3, TBC1D2, TBCA, TBCB, TCN1, TCN2, TCP1, TES, TF, TFF1, TFRC, TGFBI, TGFBR3, TGM2, TGM3, TGM4, THBS1, THBS4, THEM6, THSD4, TIGD7, TIMP1, TIMP2, TIMP3, TINAGL1, TIPRL, TKT, TLN1, TLN2, TLR2, TM7SF3, TM9SF3, TMED10, TMED4, TMED7-TICAM2, TMEM132A, TMEM167A, TMEM205, TMEM41A, TMEM43, TMEM65, TMOD1, TMOD4, TMSB4X, TMX1, TMX4, TNC, TNFAIP2, TNNC1, TNXB, TOLLIP, TOM1, TPD52, TPD52L2, TPI1, TPM1, TPM2, TPM3, TPM4, TPMT, TPP1, TPPP3, TPT1, TRADD, TRAPPC3, TREML1, TRHDE, TRIM21, TRIM25, TRIM29, TRIP10, TRMT10C, TSG101, TSN, TSNAX, TSPAN1, TSSK3, TSTD1, TTLL12, TTN, TTR, TTYH3, TUBA1A, TUBA1B, TUBA1C, TUBA4A, TUBAL3, TUBB, TUBB1, TUBB4B, TUFM, TWF1, TWF2, TWSG1, TXN, TXNDC12, TXNDC17, TXNDC5, TXNL1, TYMP, UACA, UAP1, UAP1L1, UBA1, UBA3, UBA5, UBA52, UBA6, UBA7, UBE2I, UBE2K, UBE2L3, UBE2L6, UBE2M, UBE2N, UBE2Z, UBR4, UBXN6, UCHL1, UCHL3, UEVLD, UFC1, UFL1, UFM1, UGDH, UGP2, UMOD, UMPS, UNC13B, UNC45A, UPK1A, UPK3A, UQCR10, UQCRC1, UQCRC2, UQCRFS1, UROD, USO1, USP14, USP47, USP5, USP9Y, UTRN, VAMP3, VAMP8, VAPA, VASN, VASP, VBP1, VCAM1, VCAN, VCL, VCP, VDAC1, VDAC2, VDAC3, VGF, VIM, VMO1, VNN1, VPS13C, VPS25, VPS28, VPS35, VPS36, VPS4A, VPS4B, VTCN1, VTN, VWA1, VWF, WAS, WASF2, WASHC4, WDR1, WDR82, WFDC2, WNK4, XPNPEP1, XPNPEP2, XPO1, XPO7, XRCC5, YIPF3, YKT6, YWHAB, YWHAE, YWHAG, YWHAH, YWHAQ, YWHAZ, ZC3HAV1L, ZG16B, ZMPSTE24, ZNF14, ZNF185, ZYX
